Paper: PMC9249059
Gene lists read by software from the paper's tables and supplementary files (Rummagene). Names were converted to human gene symbols, whatever the organism studied; row order is not kept.

Column: DataSheet_1.xlsx-Table_S1-Immune_checkpoints
Caption: specific statistical data on the correlation between gasdermins and immune checkpoints are presented in **Table S1**  Click here for additional data file
Genes (8): HAVCR2 PDCD1LG2 CTLA4 CD274 PDCD1 LAG3 SIGLEC15 TIGIT

Column: DataSheet_1.xlsx-Table_S2-GSCs_biomakers
Caption: specific statistical data on the correlation between gasdermins and immune checkpoints are presented in **Table S1**  Click here for additional data file
Genes (9): NES PROM1 CD44 ABCG2 POU5F1 L1CAM SOX2 BMI1 FABP7

Column: DataSheet_1.xlsx-Table_S3-Biomakers
Caption: specific statistical data on the correlation between gasdermins and immune checkpoints are presented in **Table S1**  Click here for additional data file
Genes (10): NT5E PDGFRB ACTA2 CD34 PTPRC THY1 ENG GFAP S100A4 PECAM1

Column: DataSheet_1.xlsx-Table_S4-Biomakers
Caption: specific statistical data on the correlation between gasdermins and immune checkpoints are presented in **Table S1**  Click here for additional data file
Genes (21): MS4A4A CD163 CD4 CCR7 CD8B HLA-DPA1 ITGAM VSIG4 NOS2 CD79A CEACAM8 PTGS2 HLA-DPB1 IRF5 NRP1 CD1C HLA-DRA CD19 HLA-DQB1 CD8A ITGAX

Column: DataSheet_1.xlsx-Table_S5-Pyroptosis-Related_Molecules
Caption: specific statistical data on the correlation between gasdermins and immune checkpoints are presented in **Table S1**  Click here for additional data file
Genes (51): GSDMD DENND1B TMEM126A GSDMB HSPA2 CAMP IL18R1 C1QTNF9 SLC26A4 OTOA PGAP3 TMC1 RUNX3 DIAPH3 LYZ GSDMC COCH PSMD3 MSRB3 CASP5 TIGD5 ITGA4 CHSY1 PTPN6 OTOF CASP1 GIPC3 OSBPL3 KCNQ4 CDC5L IKZF3 IL33R NBEAL2 JUP FLG2 CASP4 AMPD3 OSBPL6 TMPRSS3 CLMN BSND KLK7 IL18 LMO1 ZPBP2 EAF2 ORMDL3 NLRP3 UPK3A CTSZ GSDMA

Column: DataSheet_1.xlsx-Table_S11-Only_Genes_in_brown
Caption: specific statistical data on the correlation between gasdermins and immune checkpoints are presented in **Table S1**  Click here for additional data file
Genes (762): LILRA1 PRDM1 SCIMP LILRB4 WLS ITK ALPK1 HHEX P2RY13 FCGR3B STAP1 CAP1 SIRPG MLXIPL SLA2 ICAM3 ITPRIP CMTM7 KCNQ1 CHCHD7 ADGRG5 TRPV4 FFAR4 NAGA SIRPB2 TIMD4 PRKCD CAPZA1 NRROS MLKL SCAMP2 STX11 JAML XCL2 KLHL6 CORO1A SLC15A4 COTL1 CD3G LYL1 B2M ADAM28 TNFAIP8 GPR160 SAMD9 IL10RA PRR15 SH2B3 TNNI2 ACKR2 RIPK3 LOXL3 PTPN18 CERS2 SELENON LPAR5 CD86 TMEM156 ZNRD2 VRK2 SELPLG PLD4 ENG GIMAP6 ZBTB7B CCL22 LPCAT2 NOD1 LCP2 IL2RA IKZF1 HLX SYK DNASE1L1 SMCO4 B4GALT1 IRF5 CCRL2 CEBPE RTP4 CD226 TLR7 CLDN23 CYSLTR1 ARHGAP4 CD40LG COQ3 ARHGAP15 ASCL2 GPR18 FLII NLRP3 DPEP2 SLC17A9 PLCB2 PTPN22 AIF1 CSF3R IFNLR1 CABP4 TEP1 CRYBB1 ADGRE3 TADA1 ITGB5 NT5M FAM177B NCBP2AS2 PLXND1 CD180 AHR CMTM6 LILRA5 ASGR2 DOK1 TRIM34 STAT3 MAP3K14 ACSL1 KLHDC7B SIRPB1 PDE8A RETN GPR132 FOLR2 GAL3ST4 GNA15 XCL1 KCTD12 SLC2A9 PTP4A2 SYTL3 PTGER2 PPT1 CEACAM4 ABHD15 DSE EMB BTN2A2 RNF19B FCRL6 CYBRD1 FGF20 ST6GAL1 FUCA1 MYO7A LY86 AOAH SCPEP1 P2RX4 C11orf21 PLTP GMIP IL4R TMEM140 DENND1C CCDC69 APOL3 PLAAT4 SPMIP4 CYP19A1 MMRN1 FAM3B LYSMD1 PLEKHO2 FDPS VASP NCKAP1L DOK3 TNFSF8 ADAP2 SH2D1A GPBAR1 CSF2RA PRAM1 RASAL3 PLCG2 KCNMB1 SIRPD BLNK MPEG1 WAS MYO1A TMIGD3 IRAK3 NFATC2 LEPROT IL15 CCL8 NPL SLCO2B1 PILRA ZC3H12D CSF1 CD96 RNF144B SYNGR2 CD300LB CTSW LIPN AXL MFNG MR1 PLA2G4A SLC25A19 IL6R PALD1 ARRDC5 BTN3A2 CIDEB GLRX LAMP3 GPSM3 LY75 TBC1D10C IDH3G LCP1 ACP5 ARRB2 TNFAIP3 BMP2K TMEM106A EVI2B CD68 TGFBR2 PABPC4 TNFRSF1B ADAMDEC1 WIPF1 TRIM21 LILRB1 RELB HGF FAH IL15RA P2RY12 DTX2 UBA7 PIK3CD MBD2 ZC3H12A TRAF3IP3 PICALM CD2AP AR IGFL3 CCDC200 TLR5 AQP9 AKR1A1 ACAT2 FUT4 RGS10 TIFAB IFIH1 IL1R2 GSN NLRC4 INKA1 GPR171 ITPRIPL2 CYTH4 ZNRF2 PDCD1 EBI3 AANAT FGR GLIS3 FBXO32 NFKB2 PARP15 MS4A14 RAB20 PCED1B LY9 CFB RGS18 ARHGAP25 SPIN2B RAP2B CASS4 RENBP WASF2 CD274 SUCNR1 H6PD IL7R MVP SIPA1 PIM1 NFATC1 IKZF3 ARHGAP30 HDDC2 APOBEC3D ZMYND15 PHF11 C4A CREG1 RAB38 TBC1D2B IGSF6 CNPY3 HELB EHBP1L1 NFKB1 CTSH PTAFR LHFPL2 RILPL2 LILRA6 AIDA IKBKE STAT5A MGAT1 EOMES DEF6 TNFAIP2 MMAB SOCS6 TLR8 CRYBG1 IFI35 DNASE2 HLA-E DENND3 KCNK6 MILR1 BTK ASAP3 P2RY6 PYHIN1 SLC10A3 BMP7 LIMS1 CALML4 NME8 DOK2 UBD PARVG CPED1 VDR OLFML2B ICOS SPTLC3 C12orf75 MYBPC3 ITGAX DLEU7 APOL6 GHRL GLRX5 RASSF3 SKAP1 IL16 FHOD1 LGMN TBXAS1 POLD4 NLRP12 SPINT1 ADPGK APOC1 CYP21A2 CD83 BHLHE41 TEC FUOM TMEM198 CD5 PIK3CG SIGLEC5 LGALS3BP CYBB LTB CCL7 SIGLEC1 RAP1A ATG4C GCSAM OR2I1 IL27 ERP27 CACNA2D4 FAM78A MOB1A ITPKC IRF8 LITAF RASSF5 CKB TMEM35B PLB1 DDX60L EPHX3 CSF2RB LRRK1 SPNS3 BST1 LTBP2 TMEM37 VAV1 CD7 LILRB3 DOCK7 LILRB2 CX3CR1 TOR4A TREML1 SAT1 CD302 SLFN12 SP140 CC2D1B FGD2 AREG SIT1 LYN GRN UBE2L6 MAP3K8 MSLN C19orf38 SUSD6 CARD6 C4B CD6 CYP2S1 NINJ1 P2RY8 SLC2A5 ARID5A OSTF1 TFEC DOCK8 CCDC88B SP110 FLI1 GZMK NAT1 RNASET2 PLXDC2 DIO1 JAK3 FCGRT CEBPA ATP8B3 KIR2DL4 GIMAP7 C5AR2 TRAT1 GIMAP8 KYNU MORC1 HK2 A2M CD19 MAPKAPK3 ERMAP HTRA4 TMEM109 CSF1R P4HA3 ALDH16A1 MKNK1 ARHGAP27 MFSD1 CD1D GALM CARD9 GTSF1 PCK2 SLAMF7 NAGK ARHGAP45 CASP5 THEMIS2 TMEM119 LACTB TNFRSF11A ATL3 CATSPER1 CD200R1 DAPP1 NABP1 CALHM2 SIGLEC10 ATP5F1B PDE6G MOB3C WDFY4 IL1B TNFSF13 IFI16 TRIM5 IL10 GPR141 IL2RB VSIR CD80 FCAR LMNTD2 GPBP1L1 CTBS SHKBP1 CD4 PRRG4 SIGLEC8 TIFA VAMP3 CEACAM1 IFI44L MS4A4E TIPE2 HCK FPR2 RAB11FIP1 TLR10 ECHDC3 BIN2 LRMDA ZNF683 IL17RA CD84 SLC49A3 ITGB7 POU2F2 UBASH3A BTBD19 TRIM22 TLR3 HSH2D COL15A1 RHOG CCR7 PTPN2 DSC2 RIN3 RUNX2 MGAT4A OXER1 SLAMF1 SIGLEC11 CDCP1 RAB27A CD28 LPXN ITGAM IL12RB1 SLC37A2 IL1A CAPZB IRF2 GCA SLC8B1 GPR31 PIK3R5 PTPRC ECSIT CLEC17A TRPV2 SHMT1 SVBP ETV6 GIMAP1 TMEM52B GYPC GSDMA NCF2 PIK3R6 SAMSN1 SPN CYB561A3 RHOH FYB1 NAIP TNFRSF10A PLEKHG6 CCL20 SLA MGST2 IER3 KIAA2013 CEACAM21 M1AP TBX19 GCH1 HAAO ELK3 PET117 CXCR2 ARHGAP9 CPM NFAM1 DHPS ATP8B4 GPN3 GFAP STAT1 ITGB4 ZMPSTE24 PLA2G15 PSTPIP2 CCR2 DOCK2 FRRS1 CTLA4 CD33 GPR34 MAF PARP10 GBGT1 C3AR1 STAB1 TREML2 PEAK3 FMNL1 MYO1F CIMAP1B RTL5 DDX60 TNFSF10 STAT6 LST1 IGF1 SERPINF2 VNN1 TMEM86A CCR4 PDGFB GFI1 NCF4 SOWAHD CXCL16 APOBR ADGRE2 TGFB1 CLIC2 PIK3AP1 TM6SF1 LILRA2 OAS3 DTX3L KCNJ5 TAGAP NSDHL MITF PSD4 SERTAD3 DTD1 BATF2 CLDN7 RREB1 TTC7A FASLG TNFSF15 OTULINL PSMB10 CD8B APOBEC3H SNX20 FES CLEC10A CD72 LRG1 MAN2B1 KCNK13 CCL23 RCSD1 RNF149 PTPN6 INPP5D IFNGR1 AGMAT PARP14 ZBP1 CLEC12A TGFBR1 LAP3 TNFRSF10C HLA-F GIMAP4 SUSD3 CD247 LCK TMEM97 CEBPB SLAMF6 SOAT1 ARHGAP6 VENTX GLIPR1 ALDH3B1 IMP4 MAML3 GAS6 PLAG1 ST8SIA4 RUNX3 HACD4 RHBDF2 PPARG MAP4K1 MNDA IFI30 CD300E CTSB SH3TC1 ARL11 CLEC4A HLA-DOB IL13RA1 HPSE TMCO4 SNAP23 CXCR3 CASP8 STAC3 ADRB2 DRAM2 NXF3 RASGRP4 TRIM38 TMC8 IL18BP VCAM1 HPS3 DAB2 CXCR6 CELA1 KLF6 TXK GNGT2 SLC16A5 S100Z TLR6 TNFSF14 C19orf84 RGS19 HPGDS DHRS3 NOD2 MS4A7 LIPM SUCLG1 P2RY10 TNFSF13B TRPM2 APBB1IP SLC66A3 SERPINB9 GAB3 STXBP2 TMEM150B CASP10 CYFIP1 NLRC5 MICB C16orf54 CARD11 GALNT2 SHISAL2A

Column: DataSheet_1.xlsx-Table_S11-Only_Up-related_genes
Caption: specific statistical data on the correlation between gasdermins and immune checkpoints are presented in **Table S1**  Click here for additional data file
Genes (460): SLC16A4 TNFRSF12A DUSP5 PDGFD FMOD C7orf57 SAA1 TMEM176A LSP1 LGR6 CCNA2 BCAT1 MT1M FAM20C LRRN4CL COL1A1 TGFB2 NEK2 SPAG4 S100A13 SLC47A2 SEC61G ANXA2 DYNLT5 TSTD1 SOCS1 GSX2 MFAP4 CBR1 DDIT4L DLGAP5 EFEMP2 CDKN2C WDR38 FBXO17 MOXD1 S100A3 HDHD3 CCN4 HSPA6 EN1 AQP1 CDK1 COL3A1 HP MDK TEX26 MMP14 NPNT PBK LOX EHD2 CXCL11 INAFM1 CHST6 PDPN PLAT EMP1 KLHL4 CDKN3 GNG12 HOXB2 QNG1 DES DRC1 SERPINF1 CD52 FKBP10 TROAP STC1 S100A4 CCDC8 GPR3 SMIM3 CFH EVA1B KIF20A CA3 TGFBI LEFTY2 HOXD11 FBLIM1 IGFBP4 PLA2G5 KIF23 SERPINH1 LOXL2 TEAD4 TXLNB CENPA PLA2G2A S100A6 TRIP6 EMILIN3 HOXB4 ITPRIPL1 PIPOX POSTN CD93 CXCL10 BATF3 HOXB3 APOL4 COL6A2 ZDHHC12 NUAK2 HOXD10 ABCC3 EMP3 ADAM12 RUBCNL TENT5B HOXC4 CD44 FSTL1 F2RL2 MAP3K7CL HOXA3 GAS2L3 CAV2 MELK SOD3 TEAD3 GSAP TPX2 IFITM2 TUBA1C COXFA4L3 KLHDC8A LAMB1 GPNMB PLIN2 PLEK2 RHOD STAC TACC3 IQGAP2 FABP5 TEAD2 TNC HTRA3 GPRC5A RAMP3 TOM1L1 TNFRSF14 ANXA5 SDC4 CASP6 FOXM1 SKA1 THBS1 PLAU OSMR AEBP1 TM4SF1 PSRC1 IGFBP2 JUNB EVA1C HOPX ANGPT2 OCIAD2 FBLN7 PODNL1 COL5A2 ISG20 ARC FN1 IGF2BP3 CDC45 SH2D4A SERPINA5 KDELR3 MRC2 IL13RA2 C6orf141 FOSL1 SPOCD1 SLC43A3 TUBB6 PLEKHA4 ECHDC2 SHROOM3 PSMB9 STEAP3 CHRNA1 SHOX2 EVC2 EYA4 NNMT VEGFA TMSB10 PTX3 DMRTA2 CHRNA9 APOBEC3B CENPK SLC2A10 ECSCR ZYX TNFRSF1A LGALS1 S100A2 CAVIN1 NDC80 S100A10 HOXD9 COL22A1 SLC27A3 UPP1 XKR8 CD63 SFRP4 CXCL9 RINL ANG BCL2L12 HOXB7 HSPG2 CLIC1 LDHA SPRY1 KIF4A CYP27A1 VIM CD58 HOXC10 RAB36 SOCS2 DEPP1 COL8A1 CEP55 LIF CXCL8 PLP2 RPL39L GSDMD SHCBP1 IQGAP1 ARAP3 DCTD TNFRSF11B FLNC ACTG2 DEPDC1 GPX8 DPP4 FAS FABP7 HS3ST3B1 MYL12A SPINK8 PCLAF GDF15 SOCS3 NKX2-5 FAM181A ESM1 DUSP23 JHY CD151 CCNB1 SPC24 MAP1LC3C CHI3L1 SRPX2 CA9 IFITM3 FAM114A1 LXN TCIM TYMS RGS16 CLCF1 GNG5 CIMAP3 GPX7 SAA2 HJURP HOXA6 VAV3 C6orf15 GNG5B FBLN5 SERPINA3 ADM UBE2C NMNAT3 COL1A2 MARVELD1 HOXD13 HFE HOXC9 NCAPG BCL3 CPQ PLAUR MGP HOXA4 ARSD POGLUT3 EGR1 NUSAP1 TK1 MFAP2 TNFAIP6 OTOS SUSD2 COL5A1 PRICKLE3 HOXA1 WEE1 SERINC2 HSPB1 CAVIN3 PITX1 CLEC18B ASF1B ARSJ TOP2A RBP1 IGFBP3 HOXA7 TCEA3 ATF3 RRM2 CCNB2 C1orf54 MT1E KCNE5 SPON2 MXRA5 PDLIM1 SERPINE1 DIRAS3 EMILIN1 CENPU RIN1 G0S2 FGFRL1 PSMB8 SDC1 HBA1 COL4A2 CA2 CTHRC1 GJC1 IGFBP7 ETV7 HSPB6 MAOB ADGRE5 VASN F11R MYBL2 ANXA1 OTP CLEC5A LTF EMILIN2 CD248 TIMP1 VAMP5 RAB42 TPPP3 ADAM33 MYL9 DUSP6 TAGLN2 HSD3B7 SNAI1 BGN TGIF1 GADD45A COL4A1 CTF1 PIMREG PTTG1 PDLIM4 TWIST1 EPCIP PRF1 NSUN7 ITGA7 IGFBP5 H2BC12 JCHAIN PCOLCE MYBPH TMEM71 COL6A3 CDCA8 PPIC MMP9 ACTN1 FKBP9 PTGFRN PHLDA2 PRPS2 RARRES2 E2F7 KIAA0040 CNGA3 HOXA5 MSN ARL4C CAV1 PHETA2 RAB34 THBD BIRC5 IGF2BP2 MCUB MT1A KCNE4 TRPM8 ITGA5 TMEM176B PKIB SLN STEAP1 CDC20 SPRY4 PIRT ETV4 AMIGO2 HOXA10 KIF2C DPEP1 LAMC1 HOXA2 CXCL14 MEOX2 AURKB B3GNT5 F3 SERTAD1 TMBIM1 IL1RAP PPCS IL32 LOXL1 PINLYP NGFR LGALS3 HPD FOXJ1 B3GNT7 TMT1B ARL9 LCTL H2BC9 CFAP144 PDGFA VWA1 LUM GJB2 FUCA2 AQP5 TMEM158

Column: DataSheet_1.xlsx-Table_S11-Only_Down-related_genes
Caption: specific statistical data on the correlation between gasdermins and immune checkpoints are presented in **Table S1**  Click here for additional data file
Genes (835): ETNPPL ATRNL1 PPM1L USH1C TMEM196 TOX3 GLRA3 HECW1 DSCAM ZNF727 ARHGAP32 SCAMP5 TMEM132C KCNQ2 PRKCB ZMYND11 TNK2 PPP4R4 OTUD7A PODXL2 MEX3B MMP16 PPP1R16B SVOP UNC80 ADGRV1 PDIA2 SAMD11 SLC24A4 LRRC4 HTR2A HES5 SGCD AP3B2 PRSS35 SYT4 THRA PTGDS PER3 DOK6 CDK5R1 CACNA1E MAP2 PDE8B UNC79 CLGN SSTR1 IL1RAPL1 NKAIN1 SLC1A6 HLF NCAM1 MCF2L2 AMER3 BRINP1 NTRK2 IRX2 GABRB1 SLC6A1 LRRTM1 RAB27B ARFGEF3 KCNK3 TRIM67 DPYSL4 OMG ZNF804A ACTL6B RICTOR GRIN3A DIP2C HERC1 ADAM22 SGSM1 TMEM130 UNC13A ZNF248 CALCRL INA VSTM2A SNCG CDH13 RTP5 MPPED1 ALDH5A1 TMEFF2 ABAT NPY ANKS1B CHRM4 DNAJC6 CACNA1I NECTIN1 MXI1 ALDH2 AFF3 ZMIZ1 GABRB2 ADGRA1 CNTN1 KCNH1 JPH4 RANBP17 LMTK1 GABRA5 GALNT13 ABCC8 TCEAL2 RAB3IP SLC6A17 ASB13 EEPD1 RTN1 ST6GAL2 IGFBPL1 KCNH8 DNAJC12 MAST1 PLCL1 SCN2B GNAI1 IRAG1 ZDHHC11B SYN2 FHDC1 SCN1A ASIC1 RNF150 IQSEC3 NPTXR CHRM1 SPTBN2 GFRA1 KCNN2 MAPK8IP2 DNM3 LRRTM4 CACNG4 INSYN1 ATCAY SYT9 OLIG1 SLC7A14 KCNJ11 SLC8A2 SYT1 GABRA3 PPP1R1A ZC3H12B SEMA6B FBXL16 ZCCHC24 FAM13C ADGRB1 TMEM151B FRA10AC1 RUNDC3A CRY2 PCDH11X SMOC1 CD38 RAB11FIP4 PCSK6 SV2B KIF1A UNC5A BCR MMP24 SNAP91 NEFM ZNF488 SLC22A6 SORCS3 AMOTL2 GRID1 HSPA12A STUM LHFPL4 LRP4 KLHL32 SLC1A1 FGFBP3 PHACTR3 FLRT1 PRKCZ TACR1 WNT7B TUBB4A STX1B SOX8 ABLIM3 TMEM121B RASGEF1C HMGCLL1 MACROH2A2 TMEM63C GRIK4 CNTNAP4 MEGF11 KHDRBS2 CALY CA10 GPR17 CACNG3 CNTFR B3GALT2 CACNA1B PLPPR1 NRXN2 SMPD3 USP43 CHST1 ZNF25 PAIP2B CTNNA3 KCNIP2 ZNF711 SCD SHANK1 LRFN5 MKX KMT2A TMEM179 MGAT3 KCND2 HMX1 CSDC2 TRAM1L1 RGS11 AKT3 FCHSD2 PHACTR1 CORO6 KCTD4 PRKCE CABLES1 CBLN2 SLITRK1 PPFIA2 MYORG PSD2 CNNM1 CLEC2L MRO HRH3 GPR45 PCBP3 FERMT1 SEZ6L MTSS2 EYA1 WNK2 VAT1L SNX22 LONRF2 CAMSAP3 MMD2 CARMIL3 ELAVL4 CLSTN2 SFRP2 PTPRN MYO16 CLASP2 LHX5 TAGLN3 KCNJ9 ELAVL3 ARK2C STMN4 CHD5 BCAN STOX1 NKAIN2 SLC17A7 VWA5B2 HIPK2 ATOH8 HMGN5 GRIK2 WASF3 CMTM4 FUT9 PNMA8B SULT4A1 LRRTM2 ELAVL2 COL26A1 NETO1 ARHGDIG SYP MARCHF8 DST OPHN1 UGT8 ANKRD26 INSYN2B SLC1A2 GABBR1 RGS9 AMH MAP1A CRHR1 KCNC2 TSPYL2 ST8SIA3 MYO5A CPLX1 KIAA1549L RADX CSMD1 GLP1R VEPH1 XKR7 GABRG1 KIF5A RPRM GLCCI1 CLEC4F KIF3A TMEM132B PCDHGC4 OPCML LCNL1 GABRD DUSP26 GABRA1 H2AC25 CABP1 CADM2 RND1 DLGAP1 MN1 STXBP6 GNG4 RANBP3L GRIN2B GREB1L SAMD8 SLC15A2 YPEL4 NDN NSUN6 PID1 SCG3 CACNA1A KIF21B FSTL5 SPIRE1 VIPR2 GDPD1 PGAP4 SNAP25 BEST3 KIF3C SLITRK5 HPCAL4 AMER2 SLC24A3 CPEB3 DPP10 TAFA5 ALCAM NUDT11 CREG2 ZRANB1 SBK1 GNAL CNTNAP2 GPR158 LRRN1 CECR2 FGF12 CNTN3 NTSR2 LUZP2 HIP1R KAT6B BEX1 CDH20 BCL7A DAPL1 HTR1A GRIA1 KLRC3 KCNAB1 WASF1 PPP2R2C CAMK1D SH3GL3 DAAM2 CACNA2D1 TPPP JAKMIP3 SRRM3 OLFM1 FAM169A INSM2 DCX FREM3 POLR2F REPS2 NTN4 MYCN TMEM35A NCAM2 FASN CACNG2 ELFN2 SLC32A1 ENHO NALF1 GRIN1 FAM171A2 KCNIP3 RASL10A KIAA0513 TAFA1 AK5 UPK2 LHFPL3 IGSF9B TMOD2 P2RX7 RAB3C SOX6 RAB6B RGS7 DDX25 EPHB1 RIMS2 SPHKAP MYT1L FXYD6 EPHA10 DGCR6 LRIG1 GRAMD1B NPPA GAD2 CSRNP3 SLC1A4 ATP2B2 TCF12 KCNJ3 SHD GOLGA7B ASIC4 ANK1 ADCYAP1R1 GABRG2 EPOP PDE2A ERBB4 DOCK3 GDAP1L1 DLGAP3 LRP1B CNTNAP5 ST8SIA2 NET1 DUSP9 LSAMP FRRS1L HAPLN1 CDHR1 CRACD STXBP1 PRKCG MTMR7 FAM110B TTC9B PTCH1 NBEA C14orf132 NALCN DLG5 SMIM18 AKR1C3 HECTD4 CAMK2G TUB ADARB2 CCDC85A LRTM2 CACNA2D2 KCNB1 GAD1 NTNG2 TSPAN7 SOX1 KCNN1 RASGRF1 MAPK8 LASP1NB SH3GL2 DGKK FAM167A NT5C1A BMP2 CTTNBP2 LRATD2 RGS7BP TTPA ARHGAP36 PLP1 STMN2 MDGA2 GALNT17 KIF26A PLPPR3 JAKMIP1 SNCB ERC2 NRG3 SPON1 DYNC1I1 SAPCD2 LINGO1 DHTKD1 KCNN3 SLC2A13 CUX2 ACVR2B SLC4A10 CELF5 MAPT PSD ACSL6 PEX5L GRIA4 RUNX1T1 ANK3 RNF112 SEZ6 CDH18 SYN3 SLIT1 SEC31B GDAP1 PVALB NOL4 CD24 AFF2 NEU4 MAL2 SLITRK2 CHRNA4 SYNGR1 CCK CASKIN1 PDZD8 SYNPR DLL3 TSPOAP1 PCDH7 HCN1 SEMA4G SYN1 VSNL1 NAP1L3 FBLL1 CHD7 SPOCK3 NTM SMCP HPSE2 CXXC4 SLC8A3 SULF2 KIF5C SPX PDGFRA FGF13 DSCAML1 VSTM2B ELMO1 HES6 PLEKHH1 MYH7 DGKB CGREF1 SCN3A CELF4 AKAP6 CDH22 IL9 GPR27 MTURN PACSIN1 USP54 BSN DLG2 SHANK2 CLVS2 SCN2A PAK5 SLC25A27 CKMT1B AKAP11 PDZD4 SLCO1A2 CBLN1 GABRB3 SERINC5 CHRNB2 FRMPD3 MYT1 LRRC8A UBE2QL1 USP49 PLCH2 GNAO1 ARMCX4 NDST4 RAB3A PRKG2 MOB3B JADE3 CPLX2 WSCD2 PLCB1 PHF21B KCTD16 RTN4R MCF2 RIMS3 PTPRD TMEM100 AMZ1 SLC25A48 RGR GAL3ST1 P2RX6 GRM5 NXPH1 SEMA3D DDN FRY NCR3LG1 CSMD3 NMNAT2 ATP1A3 SOX4 CALN1 PPP1R9A KIAA1755 PHF24 ZDHHC22 SEPTIN3 CYS1 SUSD4 GRID2 FA2H DRP2 SCN8A ADHFE1 VPS13D MGAT4C NKD1 PIK3R1 CRLF1 RIMS1 TAFA2 SOX3 CAMKV ALDOC ADCY5 TNRC6C MARCHF4 TTC3 RBFOX3 ANGPTL2 TMCC2 ADGRL3 SCN3B GPR75 LRRC4C CRTAC1 SUSD5 NSG2 TLCD3B WDR86 NAPB PTPRT NECAB2 NRSN1 CDH10 MYCBP2 TSHR CDK5R2 TMEM271 CCSER2 PNCK RPS6KA6 KCNK12 GDNF GAREM2 MICAL3 ARPP21 TMEM132D CELSR3 BASP1 NDRG2 ATP6V1G2 GPRIN1 DGKI FAXC CACNA2D3 CAMK2A TOX TUNAR JPH3 KCNJ10 KCNC1 OLIG2 KIF13A RIPPLY2 NAP1L2 CTIF GJB6 F5 RGMB KLRC2 NOG IGFN1 RBFOX1 TET1 LRRTM3 IFITM10 ZNF423 SPOCK1 HMGCS1 CYFIP2 PLEKHA6 CELF3 DACH2 RAP2A RAB33A GRIN2C TJP2 ZBTB16 PCDH15 L1CAM GABBR2 CADPS SSTR2 EHD3 OPALIN RCOR2 KLRC4-KLRK1 DISP3 SYT16 GRIA3 ADCY2 BRSK2 SLC16A9 PHYHIP PABPC5 PRR36 GGTA1 PHYHIPL ACBD7 HR GALNT9 MYCL ATP2B3 SHISA7 PAK3 THSD4 FAIM2 NEFL FAM171A1 SMIM45 LIMS2 KCNQ5 SLC12A5 CHGB RHBDL3 SCRT2 LGI3 RET SATB1 CKMT1A DTX4 ADGRB3 NEGR1 PRDM8 KSR2 SHISAL1 TEF SELL NKAIN4 PDE1A FAM222A GRIA2 ATP9A PCSK2 BTBD17 PRLHR MAGEE1 PTPN5 SMAD9 ALDH1L2 CAMK4 RFTN2 AJAP1 SMIM10L2B SCRT1 SST ARHGAP44 SRRM4 SLC38A1 VAX2 CHGA TNR FAM163B PIANP HDAC4 FRMPD1 CPNE5 GDF10 KLRC4 GLUD1 ATP8A1 SYT13 LGR5 LRIT2 DLL1 CMTM5 FAM133A PNMA3 ATP8A2 NRXN1 RAPGEF4

Column: DataSheet_1.xlsx-Table_S11-Genes_in_brown_AND_Up-related_genes_NOT_Down-related_genes
Caption: specific statistical data on the correlation between gasdermins and immune checkpoints are presented in **Table S1**  Click here for additional data file
Genes (249): HLA-DQA2 FPR1 CPVL GBP3 FCER1G PLAC8 LPAR6 GBP2 SRGN CD74 CD3D BCL2A1 RDH10 P3H2 HLA-DRB5 OSM LAT2 NAMPT GPR84 PDCD1LG2 CIITA CISH VNN2 KCNE3 IL1RN RNASE2 HLA-B PTGS1 GIMAP2 TLR2 PLK3 HCST SLC7A7 FPR3 SCIN WWTR1 ARHGAP18 SQOR DPYD CD2 TREM2 CD3E HLA-DRA SP100 C1S RUNX1 HLA-DRB1 HLA-C BATF C2 CASP4 FAM20A RNF135 TLR1 HAVCR2 NIBAN1 FCGR1A CTSS PARP12 MYOF SIGLEC7 IFI6 APOBEC3C ISG15 SLC15A3 OLR1 CP SECTM1 RNASE3 CTSC C5AR1 CCN1 PTCRA GAPT OAS1 RPS6KA1 CRB2 CD14 UNC93B1 C1QC CYBA GMFG RBM47 TYROBP ST14 CEBPD UCP2 C3 LRRC25 HLA-DPB1 FCGR2B DENND2D SLAMF8 ZFP36 HLA-DMA OLFML3 HK3 S1PR3 SERPINB1 ADPRH IL4I1 C1RL TYMP RGS1 MX1 CD69 ELF4 ECM2 SPI1 S100A9 CYTIP SLC11A1 ITGB2 ARPC1B CLEC2B PYCARD F13A1 CAPG C1R PARP9 FCGR2A CLEC7A SLC1A5 HCLS1 HLA-DQA1 SERPING1 MYD88 FERMT3 SAMD9L VAMP8 C1QB NMI CD48 SOD2 RAC2 PLEK CTSZ HAMP LAPTM5 CD37 PLBD1 CD53 NPC2 CST7 APOBEC3F C1QA IRF1 MMP7 CASP1 SLC16A3 FXYD5 CCL5 FCGBP S100A8 IL18 HMOX1 ABI3 GPR183 ANKRD22 CD300A IRF7 HLA-DQB1 APOC2 IL2RG CXCR4 SPP1 SP140L SASH3 ITGAL NKG7 ADGRE1 CFI CCR5 ADA2 IL6 GPR82 LTBR PLVAP SIGLEC14 BST2 GBP1 CD300LF OSCAR LYZ HLA-DPA1 OAS2 EPSTI1 SKAP2 RNASE6 GPR65 ARHGDIB MS4A6A HLA-A MYO1G PLSCR1 APOL1 S100A11 CD300C MMP19 MAN1C1 COL8A2 NCF1 HERC5 C1orf162 MSR1 CYTL1 PTPN7 TMSB4X IBSP CFD LY96 TSPO CD40 MX2 ICAM1 GZMA CSTA TCIRG1 GBP5 IFI44 FTL HLA-DQB2 RAB32 OASL GZMH SERPINA1 FBP1 ALOX5 PI3 TREM1 PYGL ALOX5AP CD163 GNLY CCR1 LGALS9 FCGR3A PTGER4 CHI3L2 CALHM6 APOBEC3G VSIG4 HLA-DMB SIGLEC9 LAIR1 HLA-DOA FGL2 CCL2 MS4A4A

Column: DataSheet_1.xlsx-Table_S13-Genes
Caption: specific statistical data on the correlation between gasdermins and immune checkpoints are presented in **Table S1**  Click here for additional data file
Genes (294): FERMT1 SP100 GPR84 HLA-DQA2 C1RL C5AR1 FXYD5 KCNIP2 GPR17 OASL ARHGDIB CD300LF CD3E CAPG CD74 S100A11 DLL3 FGL2 ZDHHC22 NSG2 LGALS9 CPVL PRLHR HLA-DMB CD48 CLEC2B MX1 GPR65 PDCD1LG2 SLC16A3 VSIG4 SECTM1 APOBEC3C CCL5 CSPG5 PTGS1 CYBA CALN1 NMI CD53 ETNPPL OLFML3 CSMD3 GALNT13 CRTAC1 TYROBP IL18 SLAMF8 GZMA HLA-DQB1 BCL2A1 APOBEC3F SPI1 TREM1 CCL2 LTBR PTPRT BATF FAM20A HLA-B GAPT SHD ABI3 PLBD1 RNF135 KLRC2 RUNX1 GBP5 TMSB4X PLVAP GPR183 LRRC25 HLA-DOA LAPTM5 ST8SIA3 KCNE3 F13A1 OSCAR SMOC1 IRF1 MS4A4A APOL1 CD163 HLA-A VAMP8 VNN2 HAVCR2 SCIN PLK3 GBP2 CD3D CRB2 GABRG1 IFI6 C2 C1R SLC15A3 SLC7A7 S100A8 UNC93B1 WNT7B DENND2D ELFN2 CYTIP OSM MSR1 OAS1 HLA-DPB1 RAC2 CSTA ST14 HLA-DRB1 PYGL ANKRD22 SQOR NIBAN1 SERPINA1 HLA-DQB2 CHI3L2 PARP9 LAT2 P3H2 RBM47 PTCRA COL8A2 GZMH CD300A ELF4 CCR1 CACNG2 LY96 FERMT3 ITGB2 HLA-DQA1 C1S RNASE3 CD300C HLA-DPA1 NPC2 CTSZ HMOX1 PYCARD RNASE2 GBP1 VIPR2 SASH3 IRF7 FCER1G SLC1A5 IL4I1 RNASE6 PTPN7 CIITA MMP19 MMP7 ARHGAP18 HLA-DRB5 RGS1 ARPC1B SFRP2 HK3 SCRT1 HLA-DRA MYO1G ITGAL NCF1 MAN1C1 RDH10 SERPINB1 ALOX5AP SRGN EPSTI1 SIGLEC14 RPS6KA1 TLR2 ALOX5 FCGR1A CFD CASP1 SP140L CLEC7A SLC11A1 CST7 WWTR1 NAMPT ICAM1 IBSP CTSS UCP2 CD2 HAMP CD14 JPH3 CXCR4 PLAC8 FTL CASP4 GRIN1 FBP1 TSPO HERC5 TLR1 RTP5 C1QA CALHM6 HCLS1 CISH IL1RN CP TCIRG1 FCGR3A CHGA FCGR2A CCR5 FCGBP HPSE2 SH3GL2 SERPING1 DPYD BST2 LPAR6 SSTR1 PARP12 LAIR1 CFI TYMP GBP3 BMP2 PI3 RAB32 MYOF CD69 FPR1 PLEK PCDH15 C1orf162 SAMD9L TNR ADA2 SOD2 C1QC SCG3 NOG CHGB MS4A6A SNAP91 OAS2 USH1C FPR3 SIGLEC9 APOC2 ISG15 NKG7 OLR1 INA CD40 S1PR3 HLA-C GIMAP2 ADPRH C1QB CD37 C3 ATCAY IL6 SKAP2 DSCAML1 LYZ HCST IFI44 APOBEC3G SPP1 GNLY HLA-DMA S100A9 CPLX2 SIGLEC7 CTSC ZFP36 SPHKAP TREM2 CYTL1 GPR82 FCGR2B MYD88 ECM2 CEBPD ADGRE1 CCN1 MX2 IL2RG PTGER4 PLSCR1 GMFG

Column: DataSheet_1.xlsx-Table_S16-GENE
Caption: specific statistical data on the correlation between gasdermins and immune checkpoints are presented in **Table S1**  Click here for additional data file
Genes (58): ENTPD1 CTLA4 VEGFB CD40LG PRF1 TGFB1 CXCL10 IL12A IL1B IFNA1 IL13 TIGIT IL10 CX3CL1 TNFRSF14 TNFSF4 GZMA BTLA CD40 CD27 CCL5 PDCD1 ARG1 ICAM1 HMGB1 SLAMF7 IDO1 IL2RA BTN3A2 IL1A TNFRSF9 ICOSLG CXCL9 VEGFA BTN3A1 IFNA2 HAVCR2 CD28 KIR2DL3 ADORA2A CD274 ICOS TLR4 EDNRB SELP IL2 CD80 ITGB2 LAG3 TNFRSF18 TNF IFNG KIR2DL1 TNFRSF4 TNFSF9 VTCN1 CD70 VSIR
